Paper: PMC10362333 (part 2 of 3)
Gene lists read by software from the paper's tables and supplementary files (Rummagene). Names were converted to human gene symbols, whatever the organism studied; row order is not kept.

Column: mmc2.xlsx-Table_S7_ORF_N-term-Unnamed_3
Caption: Supplemental Tables S1–S10 and S12
Genes (2237): AAR2 AARS1 AATF ABCD3 ABCF2 ABCF3 ABHD5 ABI1 ABI2 ABRACL ABT1 ACACA ACAT2 ACLY ACO1 ACOT13 ACOT8 ACP1 ACTB ACTG1 ACTN1 ACTR2 ACTR3 ACTR6 ACYP2 ADD1 ADD3 ADH5 ADI1 ADISSP ADNP ADPRS ADRM1 ADSL ADSS2 AFF4 AGK AGO2 AGTPBP1 AHCY AHCYL2 AHNAK AHR AHSA1 AIF1L AIMP1 AIMP2 AIP AK2 AK6 AKIRIN1 AKR1A1 AKT1 AKT1S1 ALDH1A3 ALDH9A1 ALDOA ALDOC ALKBH2 ALKBH4 ALKBH5 ALKBH7 ALKBH8 ALYREF AMBRA1 AMMECR1 AMZ2 ANAPC10 ANAPC16 ANKRD17 ANKRD39 ANKRD40 ANKRD54 ANKS1A ANLN ANO8 ANP32E ANXA3 ANXA4 ANXA5 ANXA6 AP1M2 AP2A2 AP2M1 AP2S1 AP3D1 AP3S1 AP5Z1 APBB1 API5 APIP APOBEC3D APPL1 APRT ARAF ARCN1 ARFGAP2 ARFGAP3 ARFGEF2 ARFIP1 ARFIP2 ARHGAP18 ARHGAP8 ARHGDIA ARID1A ARID1B ARID2 ARID4B ARL14EP ARNT ARPC1A ARPC1B ARPC3 ARPC4 ARPC5 ARPIN ARPP19 ASCC1 ASCC2 ASL ASMTL ASPH ASPSCR1 ASRGL1 ATAD3B ATF7 ATF7IP ATG16L1 ATG4B ATG7 ATIC ATL2 ATMIN ATOX1 ATP13A1 ATP2A2 ATP2A3 ATP2B4 ATP5ME ATP5MG ATP6V1B2 ATP6V1D ATP6V1G1 ATXN10 ATXN2L AURKB BABAM1 BABAM2 BAG2 BAG3 BAG5 BAG6 BAIAP2L1 BAK1 BANF1 BAX BAZ1A BAZ1B BCAR1 BCL2L1 BCL2L2 BET1 BET1L BIRC5 BKGD BLM BLOC1S2 BLOC1S5 BLTP3A BLVRA BMS1 BNIP1 BOLA2 BOP1 BPGM BPNT1 BRD2 BRK1 BROX BRPF1 BSDC1 BSPRY BTAF1 BTF3L4 BUB1B BUB3 BUD13 BUD23 BZW1 BZW2 C12orf57 C17orf75 C18orf21 C19orf33 C1orf198 C1orf50 C1orf52 C5orf22 C5orf24 C7orf25 C8orf33 C9orf85 CA13 CABLES2 CACYBP CAD CALM2 CALML5 CAMK1 CAMLG CAMSAP3 CAND1 CAP1 CAPG CAPN1 CAPN2 CAPN7 CAPNS1 CAPZA1 CAPZA2 CAPZB CARD19 CARHSP1 CARM1 CARS1 CASP2 CASP6 CASP7 CAT CAV1 CBFB CBLL1 CBX4 CBX6 CBX8 CCDC102A CCDC12 CCDC124 CCDC50 CCDC71 CCDC77 CCDC85C CCDC9 CCDC97 CCNA2 CCNB1 CCNB2 CCND1 CCNH CCNL2 CCS CCT2 CCT3 CCT4 CCT5 CCT6A CCT7 CCT8 CCZ1 CD2BP2 CDC16 CDC25C CDC34 CDC37 CDC42EP4 CDC50A CDC5L CDC6 CDC73 CDCA7L CDK1 CDK10 CDK13 CDK2 CDK2AP1 CDK4 CDK5RAP3 CDK6 CDKN1A CDKN2AIP CDV3 CENPF CENPM CENPS CENPX CEP41 CEP43 CEP72 CEP85 CEP97 CERT1 CETN2 CFAP298 CFL1 CFL2 CGGBP1 CHAF1A CHAF1B CHAMP1 CHKA CHMP1B CHMP2A CHMP2B CHMP3 CHMP4B CHMP5 CHORDC1 CHRAC1 CHTOP CIAO1 CIAO2B CIBAR1 CINP CISD1 CKAP2 CKAP2L CKAP5 CKB CKS1B CKS2 CLASP1 CLIC1 CLIC3 CLINT1 CLNS1A CLPTM1 CMAS CMBL CMC1 CMC2 CMIP CMPK1 CMTM6 CNBP CNDP2 CNN2 CNOT9 COA3 COA4 COG1 COG3 COMMD10 COMMD8 COMMD9 COPA COPB1 COPG1 COPG2 COPRS COPS4 COPS8 CORO1A CORO1C CORO2A COTL1 COX17 COX20 COX6B1 COX6C COXFA4 CPNE2 CPNE7 CPPED1 CPSF3 CRABP2 CREBBP CRIP1 CRIPT CRTC2 CRY2 CRYZ CSDE1 CSE1L CSK CSNK1A1 CSRP2 CSTB CSTF2 CSTF2T CSTF3 CTBP2 CTCF CTDP1 CTH CTNNA1 CTNNB1 CTNNBL1 CTTN CTU1 CTU2 CUL1 CUL3 CUL4A CUTC CUX2 CWC15 CWC25 CWC27 CYB5B CYB5R4 CYBC1 CYTH1 DAB2 DAP DAPK3 DAXX DAZAP1 DBF4 DBI DBN1 DBNL DBR1 DCAF13 DCK DCP1A DCP1B DCPS DCTD DCTN2 DCTN3 DCTN4 DCTN6 DCTPP1 DCUN1D1 DDA1 DDAH1 DDAH2 DDHD1 DDT DDX10 DDX18 DDX20 DDX39B DDX3X DDX41 DDX42 DDX5 DDX51 DDX52 DDX54 DDX56 DEK DENND4A DENR DFFA DHFR DHPS DHX29 DHX30 DHX32 DHX35 DHX36 DHX38 DHX40 DHX8 DHX9 DIAPH1 DIAPH2 DIAPH3 DIDO1 DIP2B DKC1 DLGAP5 DNAAF5 DNAJA1 DNAJA2 DNAJB1 DNAJB12 DNAJB14 DNAJB6 DNAJC11 DNAJC15 DNAJC19 DNAJC2 DNAJC21 DNAJC7 DNAJC8 DNAJC9 DNAL1 DNM2 DNMT1 DNPEP DNPH1 DNTTIP1 DOCK9 DOHH DPCD DPF2 DPP3 DPP9 DPY19L4 DPY30 DPYSL3 DPYSL5 DR1 DRG1 DRG2 DSTN DTD1 DTWD1 DTYMK DUS1L DUS3L DUSP12 DUSP23 DVL2 DVL3 DYNC1H1 DYNC1I2 DYNLRB1 DYRK1A E2F4 EAF1 EBP ECPAS ECT2 EDC4 EDF1 EDRF1 EED EEF1AKMT2 EEF1AKMT4-ECE2 EEF1D EEF1E1 EEF1G EEF2 EEF2K EFHD2 EFL1 EGLN1 EHD1 EHD2 EHD4 EHMT2 EI24 EID2 EIF1 EIF1AD EIF1B EIF2A EIF2AK2 EIF2B2 EIF2B5 EIF2D EIF2S1 EIF2S2 EIF2S3B EIF3A EIF3B EIF3D EIF3E EIF3I EIF3J EIF3K EIF3L EIF3M EIF4A3 EIF4E EIF4EBP1 EIF4EBP2 EIF4G1 EIF4G2 EIF4H EIF5 EIF5A EIF5A2 EIF6 ELAVL1 ELL ELOB ELOC ELOVL5 ELP2 ELP4 EMC2 EMC4 EMC6 EMD EMG1 EML3 ENAH ENO1 ENO2 ENSA ENY2 EP400 EPPK1 EPS15 EPS15L1 EPS8L1 EPS8L2 ERC1 ERCC1 ERCC6L ERH ERMP1 ERRFI1 ESF1 ESPN ESS2 ESYT1 ETF1 ETFB ETV6 EXOC1 EXOC4 EXOC6 EXOC7 EXOC8 EXOSC2 EXOSC3 EXOSC4 EXOSC5 EXOSC7 EXOSC8 EXOSC9 EZH2 FABP5 FAF2 FAM107B FAM111B FAM120A FAM120B FAM167A FAM168A FAM168B FAM234B FAM241B FAM50A FAM76B FAM8A1 FAM91A1 FARP1 FARSA FARSB FASN FAU FBXO22 FBXO30 FBXO45 FEN1 FHL2 FHL3 FHOD1 FKBP15 FKBP1A FKBP1B FKBP3 FKBP4 FKBP5 FLII FLNA FLNB FLVCR1 FLYWCH2 FMC1 FMR1 FN3KRP FNTA FNTB FOSL1 FOXK1 FOXK2 FOXO1 FRMD8 FSCN1 FTH1 FTO FUBP1 FUBP3 FXR1 FXR2 FYRD1 G3BP2 GABARAP GABARAPL2 GALK1 GALK2 GAMT GAN GAPDH GAPVD1 GART GAS2L1 GATA2 GATAD2A GATAD2B GBE1 GCLC GCN1 GEMIN7 GEMIN8 GET4 GFPT1 GFUS GGA1 GGPS1 GID8 GIGYF2 GLMN GLO1 GLOD4 GLRX GLUL GLYR1 GMFB GMPPA GMPPB GMPR2 GNA13 GNB1 GNB1L GNB2 GNG10 GNG12 GNG5 GNG7 GOLGA3 GOLGA5 GOLGA7 GON7 GOPC GOSR1 GOSR2 GOT1 GPALPP1 GPATCH4 GPD2 GPHN GPI GPKOW GPS2 GRAMD1A GRHPR GRK2 GSK3A GSS GSTO1 GSTP1 GSTT2 GTF2A1 GTF2E1 GTF2E2 GTF2F1 GTF2F2 GTF2I GTF3C4 GTF3C5 GTPBP2 GTPBP4 GTSF1 GUK1 GYG1 H1-0 H1-10 H1-2 H1-4 H1-6 H2AZ1 H2AZ2 H2BC12L H2BC15 H2BC17 H2BC26 H2BC4 H2BC5 H3-4 H4C1 HACD2 HACD3 HACL1 HARS1 HAUS4 HAUS5 HCFC1 HDAC2 HDDC2 HDDC3 HDGFL2 HDLBP HEATR1 HEATR6 HEBP2 HELLS HEMK2 HEXIM1 HGH1 HIF1AN HIGD1A HINT1 HINT3 HIP1R HIRIP3 HMBS HMGA1 HMGA2 HMGB2 HMGN1 HMGN2 HMMR HMOX1 HMOX2 HNRNPA0 HNRNPA1 HNRNPA2B1 HNRNPA3 HNRNPC HNRNPF HNRNPH1 HNRNPH2 HNRNPH3 HNRNPK HNRNPL HNRNPLL HNRNPR HNRNPU HOMER3 HP1BP3 HPRT1 HS1BP3 HSBP1 HSD17B4 HSDL2 HSF1 HSP90AB1 HSPA12A HSPA1A HSPA2 HSPA8 HSPB8 HSPD1 HSPE1 HSPH1 HTATIP2 HTATSF1 HUWE1 ID1 IDH1 IDH3A IDI1 IFI35 IFITM2 IFT20 IFT27 IFT54 IGBP1 IGF2BP2 IK IL18 ILF3 ILK ILKAP INCENP ING5 INIP INO80C INO80E INPP1 INPP5F INPPL1 INTS10 INTS12 INTS3 IPO5 IPO8 IPO9 IQGAP1 IQSEC1 IRAK4 IRF2BP2 IRF2BPL IRF5 IRS1 ISCA1 ISOC2 IST1 ITPRID2 JOSD2 JPT1 JPT2 KANSL1 KARS1 KCMF1 KCTD10 KCTD2 KCTD5 KDM3B KDM4A KDM4C KEAP1 KGD4 KHDC4 KHSRP KIAA1143 KIAA1191 KIAA1671 KIF14 KIF18A KIF1A KIF1B KIF21A KIF22 KIF2C KIF3A KIF3B KIF4A KIF5B KIFAP3 KIFBP KIN KLC2 KLC3 KLC4 KLF5 KLHL42 KLHL8 KNL1 KPNA1 KPNA2 KPNA3 KPNA4 KPNA5 KPNA6 KPNB1 KRR1 KRT18 KRT19 KRT2 KRT23 KRT7 KRT8 KTI12 LAGE3 LAMTOR4 LAMTOR5 LANCL1 LARP1 LARP4 LARP4B LARP6 LASP1 LCMT1 LDLRAP1 LEMD2 LEMD3 LGALS1 LGALSL LIG1 LIG4 LIMA1 LIMD2 LIMS1 LIN7C LIN9 LMNA LMNB1 LMO4 LPP LRCH4 LRR1 LRRC1 LRRC47 LRRC59 LRRFIP1 LSM12 LSM14A LSM14B LSM2 LSM3 LSM5 LSM6 LSM7 LSM8 LTA4H LUC7L2 LUC7L3 LUZP1 LYAR LYPLAL1 LYRM1 LYRM2 LYRM4 LYRM7 LYSMD2 LZTFL1 LZTR1 MAD1L1 MAD2L1 MAEA MAFF MAGED2 MAGI1 MAGOH MAGOHB MAK16 MAP1B MAP2K3 MAP2K4 MAP2K7 MAP4 MAP7 MAP7D1 MAPK1 MAPK14 MAPK1IP1L MAPK3 MAPKAPK3 MAPRE1 MAPRE2 MAPRE3 MAPT MARVELD1 MASTL MAT2B MATR3 MBD1 MBNL1 MBNL2 MCM2 MCM3 MCM4 MCM5 MCM6 MCOLN1 MCRIP1 MCRIP2 MDM4 ME1 MEAF6 MED11 MED12 MED15 MED20 MED22 MED30 MED31 MED4 MEMO1 METAP1 METAP2 METTL1 METTL13 METTL14 METTL16 METTL26 METTL2A METTL3 MGMT MIEN1 MIF MISP MITD1 MIX23 MKLN1 MKRN2 MLKL MLLT1 MLST8 MNAT1 MOB1A MOB1B MOB4 MOCS2 MORF4L1 MOSPD2 MPDU1 MPHOSPH8 MPI MPRIP MPST MRPL13 MRPL15 MRPL28 MRPS17 MRPS21 MRPS23 MRPS33 MRPS6 MSH2 MSH6 MT1E MT1H MT1HL1 MT1X MT2A MTAP MTFR1L MTHFD1 MTHFS MTMR1 MTMR14 MTPN MVP MYBBP1A MYCBP MYH10 MYH14 MYL6 MYO5B MYPOP MZT2B N4BP1 NAA10 NAA15 NAA25 NAA38 NAE1 NAGK NANS NAP1L1 NAP1L4 NAPRT NARS1 NASP NCAPH NCBP1 NCBP2 NCBP3 NCKAP1 NDOR1 NDRG3 NDUFA12 NDUFA13 NDUFA2 NDUFA3 NDUFA5 NDUFA8 NDUFAF2 NDUFB1 NDUFB10 NDUFB4 NDUFB6 NDUFB9 NDUFS5 NECAP2 NEDD4L NEDD8 NEK9 NELFA NELFE NF2 NFATC3 NFIC NFX1 NGDN NGLY1 NHERF1 NHERF2 NHP2 NIFK NIP7 NKAPD1 NKTR NMD3 NME1 NME2 NMRAL1 NOB1 NOC4L NOL6 NOLC1 NOM1 NONO NOP10 NOP2 NPLOC4 NPM1 NPM3 NPRL3 NR2C2AP NR2F1 NRBF2 NRDE2 NSA2 NSDHL NSF NSRP1 NSUN5 NT5C2 NUBP1 NUBP2 NUCKS1 NUDC NUDCD1 NUDCD2 NUDT15 NUDT16L1 NUDT2 NUDT21 NUDT3 NUDT4 NUDT8 NUP107 NUP133 NUP153 NUP155 NUP42 NUP43 NUP50 NUP85 NUP88 NUP93 NXF1 NXN NXT1 NXT2 OARD1 OAS3 OCIAD1 ODR4 OGA OGFOD1 OGT OLA1 ORC1 ORC3 ORC6 ORMDL2 ORMDL3 OSBPL11 OSBPL8 OSGEP OSTF1 OTUB1 OTUD4 OTUD6B OVCA2 PA2G4 PAAF1 PABIR2 PABPC1 PABPN1 PACS1 PACSIN3 PAF1 PAFAH1B2 PAFAH1B3 PAK2 PALM PAM16 PANK4 PAPOLA PAPSS1 PAPSS2 PARD3B PARN PARP1 PARVA PATZ1 PBX2 PCBP1 PCGF6 PCID2 PCLAF PCM1 PCMT1 PCNA PCNP PCNT PCYT1A PDCD11 PDCD2 PDCD2L PDCD5 PDCD6 PDCD6IP PDCL3 PDLIM1 PDLIM7 PDRG1 PELP1 PES1 PEX14 PEX5 PFDN1 PFDN2 PFDN4 PFDN5 PFDN6 PFKFB2 PFKL PFKM PFKP PFN1 PGAM1 PGBD2 PGK1 PGLS PGM1 PGM2 PGP PHB1 PHB2 PHF13 PHF5A PHF6 PHLDA2 PHPT1 PI4K2B PICALM PIGS PIK3C2A PIK3R2 PIN1 PINX1 PIP4K2C PIR PKIG PKM PKN1 PKN2 PKP3 PKP4 PLCB3 PLCG2 PLEK2 PLEKHF1 PLEKHF2 PLEKHG3 PLIN2 PLIN3 PLK1 PLRG1 PM20D2 PMF1 PMM1 PMM2 PMVK PNN POC1A POC1B POLD2 POLDIP3 POLE POLE3 POLE4 POLR1A POLR1B POLR1C POLR1D POLR1G POLR2A POLR2D POLR2E POLR2G POLR2H POLR2I POLR2K POLR2L POLR2M POLR3D POLR3F POM121 POMK POMP POP4 POP7 PPA1 PPCS PPDPF PPHLN1 PPIA PPID PPIG PPIH PPME1 PPP1CA PPP1CB PPP1CC PPP1R11 PPP1R12C PPP1R14B PPP1R14C PPP1R18 PPP1R21 PPP1R2B PPP1R37 PPP1R9A PPP2CB PPP2R1A PPP2R5C PPP2R5E PPP3CA PPP3CB PPP3CC PPP4C PPP4R2 PPP5C PPP6C PPWD1 PQBP1 PRC1 PRDX6 PREP PRKAG1 PRKAR1A PRKAR2A PRKCA PRKCI PRKRA PRKRIP1 PRMT5 PRP4K PRPF18 PRPF19 PRPF3 PRPF4 PRPF8 PRPS1 PRPS2 PRPSAP1 PSAT1 PSIP1 PSMA1 PSMA2 PSMA3 PSMA6 PSMA7 PSMB1 PSMB3 PSMB5 PSMB7 PSMC2 PSMC3 PSMC3IP PSMC4 PSMC5 PSMC6 PSMD1 PSMD10 PSMD11 PSMD12 PSMD2 PSMD3 PSMD4 PSMD5 PSMD6 PSMD7 PSME1 PSME2 PSME3 PSME3IP1 PSME4 PSMG1 PSPH PTBP1 PTDSS1 PTEN PTER PTGES3 PTK2 PTMA PTMS PTP4A2 PTPA PTPN12 PTPN2 PTTG1 PUM1 PURB PUS7 PWP1 PYCR1 PYCR2 PYCR3 PYGB PYGL PYM1 PYROXD1 QDPR QRICH1 QTRT1 QTRT2 R3HDM4 RAB11B RAB11FIP5 RAB12 RAB21 RAB28 RAB35 RAB5C RAB6A RABAC1 RABEP1 RABEP2 RABEPK RABGAP1L RABIF RACGAP1 RACK1 RAD23A RAD50 RAD54B RAI14 RALY RAMAC RAN RANBP10 RAPGEF6 RARS1 RASA1 RASA2 RAVER1 RAVER2 RBBP4 RBBP7 RBM22 RBM27 RBM28 RBM3 RBM33 RBM34 RBM39 RBM42 RBM45 RBM48 RBM4B RBM6 RBM7 RBM8A RBMS2 RBMX RBMX2 RBP1 RBPMS RBPMS2 RBX1 RCC2 RCHY1 RCL1 RCOR1 RCOR2 RECQL5 REEP5 RETREG3 REX1BD RFC2 RFC3 RFC4 RFC5 RFK RHBDF2 RHOBTB3 RHPN2 RIDA RILPL1 RIMOC1 RIN1 RING1 RIOK2 RMI2 RMND5A RNASEH2A RNASEH2B RNASEH2C RNF114 RNF115 RNF126 RNF181 RNF2 RNF214 RNF5 RNH1 RNPEP RO60 ROCK1 ROCK2 ROMO1 RP9 RPA1 RPA2 RPA3 RPAIN RPAP2 RPE RPF2 RPL10 RPL10A RPL11 RPL12 RPL13 RPL13A RPL14 RPL15 RPL17 RPL18 RPL18A RPL23 RPL24 RPL26 RPL27 RPL28 RPL30 RPL31 RPL32 RPL35A RPL36 RPL36AL RPL37 RPL37A RPL38 RPL39 RPL4 RPL5 RPL7 RPL7L1 RPL8 RPL9 RPLP2 RPP14 RPP38 RPP40 RPRD1A RPRD1B RPS10 RPS11 RPS12 RPS13 RPS15 RPS15A RPS16 RPS18 RPS19 RPS2 RPS20 RPS21 RPS24 RPS27 RPS27A RPS27L RPS28 RPS29 RPS3 RPS4Y2 RPS6 RPS6KA3 RPS6KA4 RPS6KA5 RPS7 RPS8 RPS9 RPSA RRAS RRAS2 RRM1 RRM2 RRM2B RRN3 RRP1 RRP12 RRP15 RRP1B RRS1 RSL1D1 RSL24D1 RSU1 RTCA RTCB RTN3 RTN4 RUFY1 RUMY4 RUNX3 RUSF1 RUVBL1 RUVBL2 RWDD4 S100A10 S100A11 S100A13 S100A16 S100A3 S100A4 S100A6 S100A7 SAE1 SAFB SAFB2 SAMHD1 SAP30 SAPCD2 SARNP SART3 SAYSD1 SBDS SCAMP1 SCD SCFD1 SCLY SCP2 SCRIB SCRN1 SCYL2 SDSL SEC11A SEC13 SEC14L2 SEC22A SEC22B SEC23A SEC23B SEC24B SEC24D SEC61B SEC61G SEH1L SELENOK SENP3 SEPHS1 SEPHS2 SEPTIN10 SEPTIN11 SEPTIN2 SEPTIN3 SEPTIN6 SEPTIN7 SEPTIN8 SEPTIN9 SERBP1 SERF1A SERF2 SERPINB1 SERPINB9 SF1 SF3A2 SF3A3 SF3B1 SF3B3 SF3B4 SF3B5 SF3B6 SFXN1 SFXN4 SGTB SH3BGRL3 SH3BP4 SH3GLB1 SHCBP1 SHFL SHKBP1 SHPK SIK3 SIN3B SINHCAF SIRT1 SKA1 SKA3 SKI SKIC3 SLAIN2 SLC12A2 SLC12A7 SLC15A4 SLC25A11 SLC25A22 SLC25A29 SLC25A3 SLC25A5 SLC25A6 SLC2A1 SLC38A2 SLC38A9 SLC3A2 SLC44A2 SLC7A1 SLC7A6 SLC7A6OS SLMAP SLTM SLU7 SMAD2 SMAD3 SMARCAD1 SMARCC1 SMARCD3 SMARCE1 SMC1A SMC3 SMCHD1 SMG7 SMG9 SMN1 SMS SMTN SMYD2 SNAP23 SNAP29 SNAPC5 SNAPIN SND1 SNRNP200 SNRNP40 SNRNP70 SNRPA SNRPA1 SNRPB2 SNRPC SNRPD2 SNRPD3 SNRPG SNRPN SNU13 SNUPN SNW1 SNX17 SNX27 SNX3 SNX30 SNX4 SNX5 SNX6 SOAT1 SOCS6 SON SORD SP1 SP100 SPAG7 SPAG9 SPATS2L SPC24 SPCS2 SPDL1 SPEN SPG21 SPIN1 SPIRE1 SPRED1 SPRED2 SPRYD7 SPTAN1 SPTLC2 SPTY2D1 SQSTM1 SREK1IP1 SRFBP1 SRM SRP14 SRP19 SRP68 SRP72 SRP9 SRRM1 SRRM2 SRSF1 SRSF10 SRSF11 SRSF2 SRSF3 SRSF5 SRSF6 SRSF8 SRSF9 SS18 SS18L1 SSB SSR3 SSRP1 SSU72 STAM STAMBP STARD10 STAU1 STK25 STK26 STK38 STK38L STK4 STMN1 STRIP1 STRN STRN4 STT3A STT3B STUB1 STX10 STX12 STX7 STXBP2 SUGP2 SUGT1 SUMO2 SUMO3 SUMO4 SUN2 SUPT16H SUPT20H SUPT4H1 SUPT6H SURF4 SURF6 SUV39H1 SYF2 SYNCRIP SYNGR2 SZRD1 TAB2 TAB3 TACC3 TAF10 TAF13 TAF5 TAF7 TAF8 TAF9B TAGLN TAGLN2 TALDO1 TANK TARDBP TAX1BP3 TBC1D12 TBC1D17 TBC1D2B TBC1D4 TBCB TBCC TBCE TBL3 TCEA1 TCERG1 TCF20 TCF7L2 TCP1 TDP2 TDRD7 TEAD1 TECR TELO2 TERF1 TERF2 TERF2IP TES TEX2 TFAP4 TFB1M TFIP11 TFRC TGM2 THAP11 THAP12 THAP4 THOC1 THOC3 THOC7 THOP1 THUMPD1 THUMPD2 THUMPD3 TIA1 TIAL1 TIGAR TIMCC TIMM13 TIMM17B TIMM8A TIMM8B TK1 TKFC TKT TLK2 TMEM126A TMEM126B TMEM127 TMEM141 TMEM201 TMEM209 TMEM214 TMEM230 TMEM256 TMEM258 TMEM259 TMEM263 TMEM43 TMPO TMSB10 TMSB15A TNFAIP2 TNIP2 TNKS2 TNRC6C TNS4 TOE1 TOLLIP TOM1 TOMM22 TOMM34 TOMM5 TOMM6 TOMM7 TOMM70 TONSL TOP1 TOP2A TOR4A TP53I11 TPD52L2 TPM4 TPP2 TPR TPRKB TPRN TPT1 TRA2B TRABD TRAF2 TRAFD1 TRAPPC13 TRAPPC2L TRIAP1 TRIM16 TRIM28 TRIM32 TRIM56 TRIM72 TRIO TRIP12 TRIP13 TRIP4 TRIP6 TRIQK TRMT10A TRMT112 TRMT13 TRMT6 TRPT1 TRRAP TRUB1 TSC22D1 TSEN2 TSEN34 TSEN54 TSNAX TSPYL1 TSPYL2 TSTD1 TTC4 TTF1 TTF2 TTI1 TTK TTLL12 TUBB2A TUBGCP3 TUT7 TVP23B TWF1 TWF2 TXLNG TXNDC17 TXNDC9 TXNL1 TYMS TYW3 TYW5 U2AF1 U2AF2 U2SURP UBA1 UBA2 UBA3 UBA5 UBA6 UBAC2 UBAP2 UBAP2L UBASH3B UBE2C UBE2D3 UBE2E2 UBE2F UBE2G1 UBE2I UBE2J2 UBE2K UBE2Q1 UBE2S UBE2T UBE2V1 UBE2V2 UBE3C UBE4B UBFD1 UBIAD1 UBL4A UBL5 UBOX5 UBR2 UBR3 UBR5 UBTF UBXN1 UBXN4 UBXN7 UCHL3 UCK1 UCK2 UCKL1 UFC1 UFD1 UGDH UGP2 UHRF1 UMPS UNC119B UNC45A UNC50 UNK UPP1 UQCC6 UQCRB UQCRHL UQCRQ URB1 URI1 UROD USO1 USP10 USP13 USP15 USP19 USP22 USP25 USP3 USP47 USP5 USP7 UTP4 VAC14 VAMP2 VAMP3 VAMP8 VANGL1 VAPA VAPB VARS1 VASP VAT1 VBP1 VCF1 VCP VDAC1 VDAC2 VMA12 VMP1 VPS18 VPS28 VPS33B VPS35 VPS35L VPS37A VPS50 VPS51 VPS72 VPS8 VTA1 VTI1B WARS1 WASHC4 WASL WDCP WDFY1 WDR1 WDR11 WDR12 WDR20 WDR43 WDR5 WDR74 WDR77 WDR82 WDR83 WDR83OS WFS1 WRN WRNIP1 WTAP WWP2 XPA XPNPEP1 XPO1 XPO5 XPO7 XPOT XRCC6 XRN2 XTBD1 YARS1 YBX3 YIF1A YIF1B YIPF3 YLPM1 YPEL5 YTHDC2 YTHDF2 YTHDF3 YWHAB YWHAE YWHAG YWHAH YWHAQ YWHAZ ZBTB48 ZC3H14 ZC3HAV1 ZC3HC1 ZDHHC13 ZDHHC3 ZFAND1 ZFAND5 ZFAND6 ZFP91 ZFR ZMAT2 ZMIZ1 ZMYM4 ZNF146 ZNF185 ZNF277 ZNF281 ZNF326 ZNF346 ZNF512 ZNF574 ZNF622 ZNF655 ZNF668 ZNF692 ZNF740 ZNF830 ZNHIT2 ZNHIT3 ZNHIT6 ZNRD2 ZW10 ZYX

Column: mmc2.xlsx-Table_S8_Known_Proteo_Pros_-Unnamed_3
Caption: Supplemental Tables S1–S10 and S12
Genes (262): AARS2 ACAA1 ACADVL ACAT1 ACO2 ACOT9 ACP6 ADAM10 ALDH2 ALDH5A1 ALDH7A1 ATP5F1A ATP5F1B ATP5F1C ATP5F1D ATP5IF1 ATP5PB ATP5PF ATP5PO ATP6AP2 B2M BCKDHB BCKDK BSG C1QBP CALR CASP3 CCDC134 CCDC90B CCN1 CD320 CD55 CD59 CDH3 CDK5RAP1 CKMT1A CNPY2 COX4I1 COX5A COX5B COX6A1 COX7A2 CPA4 CPOX CPT2 CRELD2 CS CST3 CTSA CTSC CTSD CTSZ CYC1 DCD DGLUCY DIABLO DLAT DLD DLST DNAJB11 DNAJC10 DNASE2 DNLZ DSG2 DUT ECH1 ECHS1 ECI1 ECSIT EIF4G1 EMC1 EMC10 EMC7 ENDOD1 EPCAM EPDR1 ERO1A ETFA F11R FDX2 FH FKBP14 FRAS1 FXN GATB GCSH GDF15 GFM1 GLUD1 GM2A GOT2 GPD2 GRN GRPEL2 GRSF1 GSR GUSB HADHA HARS2 HBB HMGCL HS3ST1 HSD17B4 HSP90B1 HSPA5 HSPA9 HSPD1 HTRA2 HYOU1 IDH3A IDH3G IFI30 IMMT ITGA2 ITGA3 ITGA6 ITGB5 IVD LAMC1 LGALS3BP LMAN1 LMAN2 LMAN2L LRPPRC LY6E M6PR MANF MARS2 MCAM MCAT MCCC2 MCFD2 MDH2 ME2 MESD MINPP1 MLYCD MMAB MMUT MRPL16 MRPL2 MRPL21 MRPL22 MRPL24 MRPL27 MRPL33 MRPL37 MRPL38 MRPL42 MRPL9 MRPS12 MRPS18A MRPS27 MRPS7 MSRB2 MTERF3 MTERF4 MTHFD1L MTHFD2 NCLN NDUFA10 NDUFAB1 NDUFB11 NDUFB2 NDUFB8 NDUFS1 NDUFS3 NDUFS4 NDUFS6 NDUFS7 NDUFS8 NDUFV1 NDUFV2 NEMP1 NENF NICOL1 NOMO1 NT5E NUP210 OAT OS9 P3H3 P4HA2 P4HB PCYOX1 PDHA1 PDHB PDIA3 PDIA5 PDIA6 PITRM1 PLAU PLOD1 PMPCA POFUT1 POFUT2 POGLUT3 POLRMT PPA2 PPIB PRDX3 PRDX4 PROCR PRSS8 PSAP PSMB5 PSMB6 PSMB7 PTK7 RCN2 REXO2 RPN1 RPN2 RTN4IP1 SCO1 SCO2 SDF2 SDF2L1 SDHA SDHB SEL1L SELENOF SELENOT SERPINH1 SHMT2 SIRT5 SORT1 SSBP1 SSR2 SUCLG2 SUMF1 SUOX TAPBP TFAM THEM4 TIMM50 TIMP2 TM2D3 TM9SF4 TMED1 TMED10 TMED4 TMED5 TMED7 TMED9 TMEM165 TMEM9B TMPO TNFRSF10B TNFRSF12A TNFRSF6B TPP1 TRAP1 TUFM TXN2 TXNDC12 TXNRD2 UQCRC1 UQCRC2 UQCRHL VARS2 XPNPEP3

Column: mmc2.xlsx-Table_S9_Neo-Nt-Acet-Unnamed_3
Caption: Supplemental Tables S1–S10 and S12
Genes (312): ABCC9 ACOT11 ACOT13 ACTA1 ACTB ACTBL2 ACTG1 ACTG2 ADCY8 ADPRS AHNAK AKR7A2 ALB ALDOA ALYREF ANAPC1 ANKLE2 ANKRD50 ARAP3 ARFIP2 ARMCX3 ATP5IF1 ATXN2 ATXN2L BAG2 BECN1 BOLA1 BPTF BTF3 C11orf24 C1orf198 CALD1 CAMSAP1 CARMIL2 CASKIN1 CASP3 CDC27 CDC42BPA CDC42EP1 CDCA2 CHD4 CIAPIN1 CLASP2 CNN3 COG6 CTNNB1 CUTA DARS1 DDX17 DDX21 DDX31 DDX50 DHX9 DIP2B DLG3 DNAJC7 DRD2 DYNC2I2 EIF2AK2 EIF3A EIF3J EIF4B EIF4G1 EIF4H EIF5A EIF5B ELN ELOA EPB41 EPB41L2 ERRFI1 EXOC6B FAM120A FCHSD2 FKBP4 FUBP1 FUS G3BP1 GAPDH GAPVD1 GARS1 GBP4 GGA1 GNAQ GNG12 GOLGA4 GPBP1L1 GTSF1 H2AC6 H2BC1 H2BC11 H2BC5 H3-3A H3-4 HACL2 HELZ HMGB3 HNRNPA1 HNRNPA2B1 HNRNPA3 HNRNPDL HNRNPH2 HNRNPK HNRNPL HNRNPR HNRNPUL1 HOXA13 HSP90AB1 HSPA1A HSPA8 HSPB1 IKBKG IL18 IP6K1 IQGAP3 ITPRID2 JADE3 JMJD1C JUNB KANSL1 KCTD14 KEAP1 KHDRBS1 KHSRP KIF22 KLHL26 KPNA4 KRT10 KRT14 KRT18 KRT19 KRT8 LAD1 LCORL LDHA LIMA1 LIN7A LMNA LMNB1 LMNB2 LRRC20 LTV1 LYPLA1 LYPLA2 LYST MAPK8IP3 MAZ MDN1 MEIOC MFF MITF MKI67 MRPS35 MTDH MYH9 NAA15 NACA NACC1 NAGPA NAP1L4 NAXD NCOA5 NEMF NHSL1 NMT1 NOL6 NOL7 NONO NOP2 NPM1 NPM3 NUFIP2 NUMA1 NUP50 NYNRIN OR5L1 OSBPL3 OTUD7A PABIR2 PABPC4 PALD1 PALLD PAPOLG PAPSS1 PCBP1 PDE12 PDLIM1 PFDN4 PHF20 PHF23 PHLPP1 PKM PLPBP PLRG1 PNPO POTEI PPAN PPID PPIH PPME1 PPP1R9B PRAM1 PRDX1 PRDX2 PRDX3 PRKCI PRKCZ PRMT5 PROSER2 PRPF40A PRPSAP2 PRRC2C PSMA1 PTBP3 PTGR3 PTK2 PTMA PTRHD1 RAD51C RANBP1 RANBP2 RBM39 RBM8A RBMX RBX1 RDX REPS1 RIPOR1 RNF213 RNH1 RPAP3 RPIA RPL13 RPL17 RPL38 RPL7A RPRD2 RPS12 RPS23 RPS6 RPUSD2 RUNX3 SAAL1 SAFB2 SAV1 SCAMP3 SCOC SEPTIN2 SEPTIN7 SEPTIN9 SETSIP SIPA1 SLA2 SLC12A2 SLITRK3 SMAD4 SMAD5 SNX11 SOX3 SPATS2L SPEN SPTAN1 SQSTM1 SRRM2 STAU1 STK11IP SUGP1 SYF2 TARDBP TCF20 TCF25 TCOF1 THG1L TIMMDC1 TLE2 TLK1 TMUB1 TNRC6A TOM1 TOMM70 TOP3A TOR1AIP1 TPI1 TRAF3 TRIB1 TRIM28 TRIP12 TRMT1 TRMU TRUB1 TSC22D1 UBAP2L UBASH3B UBE2E1 UBE2O VAPA WNK1 XPO1 XRN1 YBX1 YBX3 YRDC YWHAQ ZBTB7C ZC3H11A ZFAND6 ZGPAT ZHX3 ZNF185 ZNF280B ZNF638 ZNF705B
